Paper: PMC5482683
Gene lists read by software from the paper's tables and supplementary files (Rummagene). Names were converted to human gene symbols, whatever the organism studied; row order is not kept.

Column: oncotarget-08-36639-s004.docx-0-Supplementary_Table_4_Primer_sequences_and_conditions_Sanger_sequencing
Caption: and further additives as well as annealing temperature were adjusted according to primer sequences (**Supplementary Table 4**)
Genes (62): AQP11, ARRDC2, BCOR, BRAF, CD79A, CDK2, CDKN2A, CFAP43, CFHR5, COL11A1, CPS1, CUBN, DGKI, DIAPH3, DLST, EEF1A2, EXOC3, FGD5, FGFR3, FOXN1, GRIK1, HEATR6, HIRA, HOXC13, HRAS, HSPG2, IGFLR1, JHY, KIAA1549L, LRRC43, MFSD2A, MIB1, MTG2, NEDD4, OLFM4, OTOF, PIK3CA, PIKFYVE, PJA2, PRCC, PRKCQ, QRFPR, RNF115, RNF214, RPS6KA6, RTN2, SAMD11, SCMH1, SEL1L3, SH2D3A, SLC39A1, SPEM2, SSBP3, ST6GAL1, SYK, TAAR2, TBC1D31, TTN, USPL1, WDR44, ZKSCAN8, ZNF37A

Column: oncotarget-08-36639-s002.docx-0-Supplementary_Table_1_Somatic_alterations_detected_through_whole-exome_sequencing
Caption: of 230 somatic mutations were detected, 3 mutations per Mb of the targeted sequence (**Supplementary Table 1**)
Genes (206): ABCA9, ABCG2, AGO1, AHNAK2, AKT1, ARHGAP4, ARL6IP1, ARRB1, ARRDC2, ATG16L1, ATP9A, BCL9L, BCOR, BPNT2, C10orf90, C1orf226, CAMK2B, CAMKK2, CAMTA1, CASP8, CCDC169, CCT6B, CD6, CD79A, CDK2, CFAP43, CFHR5, CHAC1, CHIC1, CLDN19, CLEC1B, CLRN1, CNGB1, CNTN2, COL11A1, COL28A1, COL4A5, COL9A1, CPED1, CPS1, CPT1A, CSMD3, CSPG5, CUBN, CYB5R3, DCK, DERL1, DGAT2, DGKI, DIAPH3, DLD, DLST, DMAC1, DNAH11, DOCK6, DPYSL2, DYSF, E2F7, EEF1A2, EIF4E, EPO, EVC, EVC2, EXOC3, FAM131B, FGD5, FGFR3, FLT1, FPGT-TNNI3K, GALK2, GDE1, GOLT1B, GON4L, GPR26, GPRASP1, GRIK1, GYS1, HEATR6, HES2, HIP1, HIRA, HOXC13, HSF1, HSPG2, HUNK, IDE, IGDCC3, IGFLR1, IL17A, IZUMO3, JHY, JMJD7-PLA2G4B, KCNN2, KCTD20, KIAA1549L, KLHL30, LAP3, LCLAT1, LILRA5, LIMCH1, LRCH1, LRP1B, LRPPRC, LRRC43, MAGI1, MAN1A1, MARCHF8, MFSD2A, MIB1, MIER3, MOGAT2, MON2, MORN1, MPPED1, MS4A2, MTG2, MYO1C, MYT1, NALCN, NCF4, NDUFA13, NEDD4, NIN, NPAS3, NTN1, OLFM4, OTOF, OXGR1, PCDH1, PCSK2, PDCD6IP, PDCL2, PDE1C, PFKFB2, PGGT1B, PIGQ, PIKFYVE, PJA2, PKHD1, PLK2, PLRG1, PLXNB1, POU4F2, PRCC, PRKCG, PRKCQ, PRPS2, PSD2, QRFPR, RAD9B, RALGAPB, RALGPS1, RBBP4, RNF115, RNF19B, RNF214, RNFT2, RPH3AL, RPS6KA6, RTN2, SAMD11, SCMH1, SCN2A, SEL1L3, SFMBT2, SH2D3A, SH3PXD2B, SHROOM4, SLC13A5, SLC35C1, SLC39A1, SLC4A1AP, SLC6A19, SMG1, SORCS1, SPATA19, SPEM2, SSBP3, ST6GAL1, SUDS3, SUGCT, SYK, SYT2, TAAR2, TAF4, TBC1D31, TIE1, TJP1, TMEM268, TRPC1, TTN, UPF1, USP54, USPL1, WDFY3, WDR44, XIAP, YPEL1, ZDHHC7, ZKSCAN8, ZNF20, ZNF37A, ZNF496, ZNF559, ZNF92, ZSCAN9

Column: oncotarget-08-36639-s003.docx-0-Supplementary_Table_2_Validated_somatic_variants_detected_by_Sanger_sequencing_6
Caption: 10 tandem dinucleotide mutations, one trinucleotide mutation in AQP11 and an insertion in WDR44 (**Supplementary Table 2**)
Genes (58): AQP11, ARHGAP4, ARRDC2, BCOR, CD79A, CDK2, CFAP43, CFHR5, COL11A1, CPS1, CUBN, DGKI, DIAPH3, DLST, EEF1A2, EXOC3, FGD5, FGFR3, GRIK1, HEATR6, HIRA, HOXC13, HSPG2, IGFLR1, JHY, KIAA1549L, LRRC43, MFSD2A, MIB1, MTG2, NEDD4, OLFM4, OTOF, PIKFYVE, PJA2, PRCC, PRKCQ, QRFPR, RNF115, RNF214, RPS6KA6, RTN2, SAMD11, SCMH1, SEL1L3, SH2D3A, SLC39A1, SPEM2, SSBP3, ST6GAL1, SYK, TAAR2, TBC1D31, TTN, USPL1, WDR44, ZKSCAN8, ZNF37A
